Paper: PMC9964005
Gene lists read by software from the paper's tables and supplementary files (Rummagene). Names were converted to human gene symbols, whatever the organism studied; row order is not kept.

Column: ijms-24-03961.nxml--Gene_Symbol
Caption: such as ECM-receptor interaction, Wnt, and hedgehog signaling pathways were also enriched (Figure 3E). **Table 1**  Differentially expressed genes identified in DPC-Exos-treated HFSCsLAMC1BMP4LAMB2FGFR4LEF1Wnt6Wnt10bTGFβ3TGFβIIGF1RPDGFRLPDGFRBPDGFAIGFBP6IGFBP4TGFαFGF5KRT78KRT80KRT17PIK3C2ASLC5A1ATG9BEGR3MAP3K9ACTA1FOSL1ADGRF4USP9XUSP33ATAD5
Genes (26): ACTA1 ADGRF4 ATAD5 ATG9B BMP4 EGR3 FGF5 FGFR4 FOSL1 IGF1R IGFBP4 IGFBP6 KRT17 KRT78 KRT80 LAMB2 LAMC1 LEF1 MAP3K9 PDGFA PDGFRB PDGFRL PIK3C2A SLC5A1 USP33 USP9X
